Source: Rummagene, which extracts columns of genes from supplementary tables. Genes are given as human symbols even where the study used another organism, and not in the table's order.

Genes (7): FSTL1, PTK2, AOPEP, ELMO3, HOXD3, CHPF2, COL27A1
Column: 1471-2407-13-552.nxml--Overlapping_transcript
Caption: We constructed a panel of **1**  List of predicted p53-REs mapped nearby miR genes-IntergenicHOXD3C9orf3PTK2DARLD3FSTL1RP13-49115.5COL27A1ELMO3CHPF2PVT1

Paper: PMC4225545
